Paper: PMC4475437
Gene lists read by software from the paper's tables and supplementary files (Rummagene). Names were converted to human gene symbols, whatever the organism studied; row order is not kept.

Column: v1.xml-Table_1-Gene_or_genomic_region
Genes (8): PTEN, CASK, MECP2, FOXG1, FMR1, MEF2C, SCN2A, CDKL5
